Paper: PMC9569114
Gene lists read by software from the paper's tables and supplementary files (Rummagene). Names were converted to human gene symbols, whatever the organism studied; row order is not kept.

Column: 12989_2022_505_MOESM2_ESM.docx-5-Targeted_protein
Caption: PM**2**  Additional file2. Table S1. Metals, soluble inorganic ions, polycyclic aromatic hydrocarbons (PAHs) and carbon in the PM2.5 samples. Table S2. Anatomic data for filter air and long-term PM2.5-exposed mice. Table S3. Anatomic data for control and acute PM2.5-exposed mice. Table S4. Anatomic data for wild type and Ddah1−/− mice after PM2.5 exposure. Table S5. Anatomic data for wild type and DDAH1-TG mice after PM2.5 exposure. Table S6. Detail information for antibodies. Table S7. The quantitative real-time PCR primer information
Genes (9): BCL2, CUL5, DDAH1, DDAH2, ICAM1, PECAM1, PRDX4, PRMT1, SOD1
